Source: Rummagene, which extracts columns of genes from supplementary tables. Genes are given as human symbols even where the study used another organism, and not in the table's order.

Genes (74): ATF3, ATOH1, BCL3, BRCA1, CEBPB, CEBPD, CEBPG, CEBPZ, CHD1, CREB3L1, DDIT3, E2F1, E2F8, EGR1, EGR3, ELF3, ELK4, ESRRA, ETS2, ETV3, ETV6, EZH2, FOS, FOSL1, FOXP1, FOXQ1, GATA3, GLIS2, GRHL1, GRHL3, GTF3A, HES1, HNF4A, HNF4G, IRF9, JDP2, KLF2, KLF3, KLF4, KLF5, MAFB, MAFF, MAFG, MXI1, MYC, NCOR1, NFE2L3, NFIL3, NFKB1, NR1D1, NR1H4, NR1I2, NR2F2, NR2F6, PAX8, POLR2A, POU3F1, PPARA, PPARD, PSMD12, RAD21, REL, SMARCA4, SREBF1, SRF, STAT1, TAF7, TCF7L1, TEAD1, TEAD4, TP63, ZBTB7A, ZBTB7B, ZNF217
Column: v1.xml-Table_1-Regulons

Paper: PMC9381170
